Paper: PMC7907500
Gene lists read by software from the paper's tables and supplementary files (Rummagene). Names were converted to human gene symbols, whatever the organism studied; row order is not kept.

Column: Table_2.xlsx-all-gene
Caption: ( Supplementary Table 1 ) and 1,343 RBPs were included in this study ( **Supplementary Table 2**)  Click here for additional data file
Genes (1338): PDE12, NOLC1, UTP23, ABCE1, RNASE9, MRPL30, TDRD10, PNPT1, DDX28, RPL7A, U2AF2, HDLBP, NGDN, RNASE13, BCDIN3D, SRPK2, RBM6, DDX6, NOL3, AKAP8L, XPO5, DDX50, TRMT13, FUBP1, U2AF1, PABPC1, NELFE, SNRPB, SRRM3, PUS7L, CCAR1, DHX57, CASC3, DALRD3, CNOT10, HNRNPU, GCFC2, RPL28, TLR3, RPL6, RNASEH2A, ELAC2, DHX40, ZMAT5, ZC3H3, MATR3, CNOT6L, PNRC2, TSEN2, MPHOSPH6, THRAP3, ZC3H12A, XPOT, NUP153, API5, EIF5B, POP5, NOL6, ANG, TSLIG3C, CIRBP, SNRPE, EIF3A, SPEN, EIF3I, DHX9, EZH2, PRPF40A, TST, BICC1, RPS16, RNASE1, APTX, MRPS28, RBM7, MRPL23, ILF2, TPR, CRNKL1, RPL4, RPL39L, DRG1, TRMT10C, LARS2, CSDE1, RPS15, RPL35A, APOBEC3F, NOL12, SAMD4B, BAZ2B, TRMT2B, SRP54, KHDC1, EIF3CL, DDX21, NIP7, WDR12, SLBP, PUS10, PPIH, FBL, DDX27, ABCF1, RPL18A, MTRF1L, SNRPA1, SMAD3, RPF1, KGD4, EIF2B4, SMN1, ZC3H8, MRPL38, LCMT2, LSM11, AGFG1, HEXIM2, UTP14A, DDX25, CARS2, NUFIP1, TRMT1, AIMP1, EIF1AX, TRMT61A, RPS27, IGF2BP3, XRCC6, MEX3D, CPSF1, MKRN3, CEBPZ, LUC7L3, RBM8A, RPL36, DUS2, GFM1, EIF3G, RPS25, RPL10L, ESF1, HEATR1, CSTF2, KRR1, MTHFSD, ALKBH1, ZC3H7A, PIN4, EIF1AY, URB1, RPS20, FASTKD2, KHNYN, EIF2D, DDX39B, SRBD1, RSL24D1, CWF19L1, RBM10, CELF2, EXOSC7, TRMT112, PPARGC1B, RO60, PUM2, INTS8, SNRPD2, FIP1L1, DHX35, RNASEH1, RPL30, POLR2G, NAF1, TFAM, RNPC3, LIN28B, DDX53, MRPL4, NCBP1, DNAAF6, SECISBP2L, WDR46, UBA1, SKIC8, MPHOSPH10, DDX56, DZIP3, CHTOP, ERI2, NSRP1, KHDRBS1, ZCCHC9, GFM2, CWF19L2, NARS1, PAPOLG, TNPO1, AKAP17A, SMG7, RPL31, REPIN1, BRIX1, INTS12, RPS27A, RBM22, EIF2AK4, DNMT1, PDCD7, EFTUD2, RPL22, EIF5A, RBMXL1, CWC15, DHX16, CDC40, L1TD1, YBX1, CSTF2T, EXOSC3, FCF1, METTL5, SNRNP70, SEPSECS, MRPL11, PRPF18, CPSF3, POLRMT, PHRF1, GAPDH, RBM17, SUGP2, PDCD4, EIF4E, PAPOLA, MRPS30, RPUSD4, HNRNPF, DAZ3, TSR2, PABPC1L, FXR1, RPP21, SPATS2, KHDRBS3, MRPS25, ZCCHC14, ZMAT2, TDRD12, UPF3B, NSUN6, CNOT2, AFF4, DBR1, EIF2S1, TFIP11, TARS2, RBM42, RC3H1, DDX47, GNL2, PIH1D1, IARS1, RRP9, RPP40, RPS9, RNASE10, MRPL2, AARS2, RBM15, LSM14B, CHERP, IFIT5, XRN2, UTP3, DDX10, ZCCHC3, ZFP36L1, CNBP, ENDOG, A1CF, SUZ12, DDX1, RARS2, CNOT4, RPS5, SRSF1, MRPL39, THG1L, MRPL44, QKI, DDX52, IPO13, ELAVL2, YARS2, HEXIM1, NUDT21, UTP20, AUH, ETF1, CALR, SF3A3, RPS12, PTGES3L-AARSD1, SECISBP2, C11orf68, EEF1D, RPL17, ENOX2, TRDMT1, MRPL19, PNLDC1, DHX36, LSM1, MRPS22, MRPL24, MRPL36, WDR3, HABP4, TLR8, TRMT10A, TDRD1, MEX3C, EXOSC2, ATXN2, NXF3, DDX55, PCBP2, TSEN15, RBFOX1, MRPS21, LIN28A, NR0B1, RPSA, MAGOHB, LSM4, SRP72, PPWD1, MSL3, YBX3, MTIF2, LUC7L2, PAIP2, SART1, ZC3H10, CWC27, TUFM, DAZAP1, SMN2, NUDT16, TOP3B, SFSWAP, RPS2, DDX46, DDX24, POLR1E, RAN, C1QBP, MKRN1, SNUPN, SMNDC1, ISG20, MRTO4, HARS1, TARS1, SNRPG, PURA, RPL36AL, RRBP1, FARSA, INTS6, GTPBP3, ANGEL1, SMG1, MRPL17, BCLAF1, ASH1L, SMAD9, REXO4, CCNT2, PSMA1, WRAP53, RPL12, GLE1, LARP1, MRPS7, LARS1, ZCCHC2, TDRD15, GEMIN7, FAM120C, ZC3H12C, EEFSEC, ZNF326, SNRNP27, SETD7, MRPL32, RPL13A, TCERG1, HNRNPA1L2, SCAF1, MRPS27, HNRNPM, DDX3X, POLR2L, UBAP2, DCAF13, MTRF1, ERN1, TRIM71, MECP2, RUVBL1, EIF5AL1, NPM1, PURB, SETD1A, DYNLL1, WDR83, STAU1, PARP1, IPO4, NOP56, NUDT16L1, PNO1, SF3B2, FXR2, AZGP1, TLR7, NPM3, IPO5, TDRD3, ARHGEF28, DRG2, TRMU, SREK1, RPL32, SWT1, PCF11, DCP1A, TNRC6B, METTL14, MRPL20, SUPT6H, NSUN2, POLR2J3, DIS3L, IFIT2, RAE1, LONP1, HNRNPK, CLK4, THOC3, ZCCHC24, ZNF598, DHX34, SKIC2, NOP9, SUPT5H, RBM47, PPIE, MOV10L1, PARP12, EXOSC10, RC3H2, XPO7, PAN2, RBM5, RPS28, RBM48, RPL38, MBNL2, MTPAP, MAEL, ZCCHC7, ACO1, SIDT1, ESRP2, MRPS33, RSRC1, RALY, HNRNPA0, RPL36A, HTATSF1, GTPBP4, EIF3K, SNRPB2, CPSF7, SPATS2L, PAIP2B, HELZ2, YTHDF2, MARS2, PTBP3, KARS1, EIF6, OAS2, RPL7L1, EIF1, EIF4G2, IPO11, IPO9, SCAF11, TRIM25, ZMAT3, GTPBP10, RNASE4, EXOSC6, RPLP2, EXOSC4, PTGES3, DDX42, INTS4, INTS5, RNASEH2B, RNF17, EIF1B, AGO3, HNRNPH2, RBMS3, SNRPA, ZNF239, TGS1, CPSF6, SCAF8, ADARB2, DDX18, GEMIN6, DZIP1, POLR2H, ZNF638, TRMT11, RPS7, CSTF3, TRMT2A, RBM11, RBM20, PRP4K, AARSD1, MRPL49, TRMT6, CNP, ILF3, CTU2, R3HDM2, MRPL28, DUSP11, EIF4ENIF1, TRA2A, PUS3, RALYL, DROSHA, UTP14C, SRSF3, HARS2, KAT8, RPL7, ACIN1, HNRNPA3, TOP1, FYTTD1, MRPL33, TSEN34, NOC3L, DARS1, EXOSC8, CDK5RAP1, DDX19A, RANBP6, BAZ2A, EIF2AK1, RNGTT, NANOS1, TRIM21, ZFC3H1, MRPL50, RPL14, RNASE3, PTBP2, LSG1, ERI1, SF3B4, DHX37, ANGEL2, AGO4, DHX29, RPS13, RPS15A, MRPL13, NIFK, OAS1, SRRT, GTF3A, SRP14, UNKL, GAR1, HNRNPA2B1, CLK1, PRPF4, IFIH1, PARS2, ADAT1, BARD1, POLR2I, TARBP1, RBM45, METTL2A, MBNL1, NOA1, SYNCRIP, MRPS31, MRPL52, ZNF106, RBM12B, RTF1, HNRNPR, DICER1, PTBP1, DAZ4, DIMT1, PARN, MRPL22, EARS2, RPS19BP1, DDX31, U2AF1L4, STRBP, ZNF473, RPP25L, PIWIL1, EBNA1BP2, MRPS14, PRR3, MRPL53, ISG20L2, NAT10, ZC3H13, CTU1, ALKBH8, KHSRP, RPS3, UTP15, ZC3HAV1, SMG8, IGHMBP2, RTCA, MRPS34, CDK9, NXT1, ZNHIT6, PIH1D2, PA2G4, SMAD6, RBMXL2, SRSF12, BZW1, DNAJC21, SRA1, CCDC86, SYF2, PHF5A, SMG5, GPATCH4, WBP4, TRMT1L, INTS10, PRPF6, TRMT61B, GUF1, INTS9, UHMK1, CELF4, RPS26, GNL3, PQBP1, BUD13, RNASE6, RPL34, SRSF4, NUP42, RBBP6, EIF2B2, RRS1, RPS10, SUPT4H1, AEN, RBM28, WDR4, RRP8, ELAVL4, EXOSC9, PRPF39, MRPS18C, PABPC3, IPO8, RNF113A, RPS29, CLP1, NSUN4, RPL23, SRFBP1, CCNT1, TAF15, ZGPAT, POP1, RBMS1, EEF1E1, RBM27, PTCD2, SMAD4, RPL26L1, NOL8, NOL11, TFB2M, RRP36, MRPS26, RPL22L1, CPEB4, EIF4B, ZC3H15, CNOT7, MRM1, RPF2, LARP4, SRSF7, EXOSC1, PARK7, DDX49, FASTKD5, PTRH2, TSR3, EXOSC5, HNRNPAB, RIOK2, ATXN1, CWC25, MEX3B, SRSF6, ZCCHC17, DIS3L2, TSNAX, SNIP1, GPATCH1, SART3, TERT, EXO1, FAM120B, TRUB1, MKRN2, RPL39, STAU2, RPL10A, MOV10, WDR5, SMAD7, TYW2, KIN, G3BP2, MAGOH, TRMT10B, GNL3L, RNF113B, MRPL43, ENOX1, RPL29, PRPF3, PRPF31, MRPL10, BYSL, INTS7, CPSF4L, CPEB2, PUS7, XAB2, SND1, EIF4A1, MRPL41, DIS3, YTHDC2, IGF2BP2, UPF1, NUTF2, PWP2, NXT2, HNRNPL, PUF60, FUBP3, RBMX2, SSU72, NYNRIN, RPL10, DAP3, RPP14, MSI2, MRPL18, TEFM, RPS27L, PPARGC1A, RPL8, ZC3H18, RPS8, NARS2, IREB2, EIF4A3, FASTK, SNRPD1, SAMHD1, YARS1, RBM33, SRRM4, MRPL34, THOC5, TAF9, CNOT3, NPM2, HNRNPUL1, EIF3B, TRNT1, SNRPC, GRSF1, MAK16, EIF2B3, MTIF3, N4BP1, NSUN3, RIGI, GATC, CD2BP2, EIF3C, RBFOX3, DHX32, CSTF1, RBM12, MRPS15, GSPT2, POLR1G, YRDC, RPUSD3, SNRNP40, AQR, TEX13A, EIF2B1, PPP1R10, NHP2, TNPO2, PTCD1, SAFB, TXNL4A, G3BP1, ZNFX1, TDRKH, LSM7, PPIL3, HNRNPUL2, PSPC1, CACTIN, TTF2, IGF2BP1, SF3A1, RPL11, RBM43, DXO, PRORP, DHX30, ZNF579, SLC4A1AP, METTL2B, SAP18, RPS21, INTS1, PABPC4, MYEF2, PES1, PPAN, PLD6, R3HCC1L, RRP7A, RPL21, HNRNPH3, EWSR1, RPL15, GEMIN2, YBX2, SLTM, EIF4E3, RPL23A, SUB1, NOP2, SNRNP200, SETD1B, XPO1, DNMT3B, DUS3L, TIAL1, RIOK1, RSL1D1, AAR2, RPL24, POLR2E, TYW1, PATL1, MRPS35, MRPS9, NONO, ZC3H11A, PTCD3, RPS18, RANBP17, DNAAF2, PAIP1, AKAP1, ENDOV, LUC7L, RPL19, ADAT3, CNOT6, EIF3E, GEMIN8, EEF2, CMTR1, DKC1, CANX, CARS1, USP39, SRP9, RPS11, ELAC1, MRRF, ZCCHC8, MRPS2, POLR2F, AFF2, PABPN1L, NANOS3, ZC3HC1, RRP15, EIF3L, BRCA1, EIF4G3, THOC2, QTRT1, TIA1, SUPV3L1, MRPS18B, DQX1, DHX58, STRAP, TYW3, URM1, TOE1, DARS2, SMAD2, DCP2, SURF6, NOB1, SF1, APOBEC2, RBM41, THOC6, ERI3, NSUN5, EIF2AK2, SHQ1, CNOT1, SAFB2, TARDBP, LSM14A, RBMS2, NUFIP2, EIF2B5, NOC2L, PARP4, RNH1, ADAD2, RBM38, RRP1B, DHX8, EIF2AK3, ZNF768, THOC1, CAPRIN1, MRPS12, UTP6, THUMPD2, RAVER1, GNL1, POLDIP3, ADAT2, SERBP1, HNRNPCL1, RUVBL2, TSLIG3A, EED, AFF1, NOVA2, CSDC2, GSPT1, CNOT8, ALYREF, RBM18, RBPMS, MRPL45, RCL1, MTRFR, TSFM, TARS3, MTG1, EIF3D, RBM39, PUSL1, NUCLEOLIN, LRPPRC, DDX51, HBS1L, BZW2, RBM34, RAVER2, LARP4B, SMG9, PUM1, TSEN54, ASCC1, MVP, RPL27, NOP16, HNRNPA1, SRP19, HNRNPDL, ZC3H14, PPP1R8, SAMD4A, PELO, ELAVL1, ZFP36L2, ZC3H6, TDRD5, NOP58, ANKRD17, ABT1, AFF3, SNRPD3, ELAVL3, SUGP1, EIF5A2, RBM44, RBM15B, TCOF1, NXF1, FASTKD4, LSM6, EPRS1, HNRNPD, SBDS, TEP1, NMD3, RBFOX2, SARNP, RBM4, TFB1M, KPNB1, EIF3H, AGO2, NAA38, CTIF, DDX41, MIF4GD, MEX3A, RIOK3, ZC3H4, TRPT1, YTHDF3, PLRG1, EIF2A, PINX1, MRPL16, UPF3A, SFPQ, RPUSD2, ZFP36, CPSF4, GPKOW, REXO2, GEMIN4, RPS23, RPL13, TNRC6A, PEG10, LSM10, DDX59, YTHDC1, RPP38, CMSS1, EIF5, NFX1, MRPL55, RNMT, UNK, TSN, DENR, THUMPD1, PRKRA, VARS2, PCBP1, XPO6, ZNF385A, SF3A2, NOC4L, GPATCH8, DDX60L, RANBP2, FTO, METTL3, POLR2D, CELF1, HINT3, RBM26, CCAR2, YTHDF1, FAU, RARS1, POP7, FTSJ1, PRIM1, EIF4G1, PDCD11, SRSF5, PRPF19, RRP1, TRUB2, TRIM56, TRNAU1AP, SYMPK, TBL3, PRPF40B, APOBEC3H, ZC3H12D, RBM4B, TRMT44, TSLIG3B, SRRM2, PTRHD1, RBM3, DDX60, POLR2A, FASTKD3, ZRANB2, DHX33, EXOG, RRP12, EEF1A1, SF3B3, METTL25B, MTO1, MRPL48, RNASEL, INTS3, HNRNPC, MRPS23, RPS3A, TRMT5, MRPS17, TYW5, MRPL35, FRG1, MRPL40, LRRFIP2, RBPMS2, R3HCC1, ZFR2, RPLP0, DNAJC17, LSM12, HELZ, MRPL54, EIF4H, EIF1AD, XRN1, LARP1B, RPLP1, USP10, RPL26, NOP14, SRSF10, MRPL3, MRPS16, UBTF, WDR43, BMS1, CELF6, PRPF8, REXO1, MTFMT, RPS14, DDX20, CNOT11, CRYZ, EIF3J, OASL, TIPARP, SMG6, IFIT1, SSB, EEF1B2, SCAF4, IFIT3, RDM1, RBM19, UTP18, LRRFIP1, PRPF38B, PPIL4, PABPN1, VARS1, PTRH1, CPEB3, EIF4E2, ZNF346, DDX3Y, BOLL, ZC3H12B, RPL3, RPP30, DDX54, FBLL1, HNRNPH1, NCBP2, RPL37, CLASRP, ISY1, MSI1, SNRPF, POLR2K, PRKDC, TXNL4B, PCBP4, PIWIL2, CWC22, SNW1, DUS1L, ADARB1, MRPL51, CLK2, XPO4, NOL10, IMP4, ATXN2L, MEPCE, UBAP2L, RPS19, DYNC1H1, SRSF9, NOL7, ENDOU, FUS, POP4, FARSB, DDX19B, BOP1, RBM24, USB1, C1D, IPO7, GTPBP1, MRPL46, APEX1, RPUSD1, RTCB, APOBEC3G, R3HDM1, MRPL21, MRPL12, SRSF8, THUMPD3, PABPC1L2B, SRSF2, IMP3, DDX39A, DHX38, RBM23, TSR1, PSMA6, SMAD1, MRPL47, RP9, U2SURP, ZCRB1, EEF2K, IFIT1B, ADAR, EDC4, GTPBP2, SF3B1, PABPC4L, AKAP8, RNPS1, DDX5, SIDT2, LSM2, DCPS, MRPS5, WDR36, CARHSP1, TARBP2, MCTS1, PURG, EEF1A2, SETX, EIF2S2, TRA2B, METTL1, GTF2F1, MRPS6, MRPL1, RBM14, SON, DUS4L, MRPL37, ZC3H7B, RPL37A, EIF3M, SRRM1, CELF3, SLU7, LRRC47, LAS1L, EMG1, RPL41, MAZ, ALKBH5, URB2, FTSJ3, CMTR2, FAM120A, EDC3, MRPL9, RBMX, LARP7, DDX4, PUS1

Column: Table_4.xlsx-Supplementary_Table_4-gene
Caption: and 19 down-regulated differentially expressed RBPs were identified from the ICGC data sets ( **Supplementary Table 4**)  Click here for additional data file
Genes (895): ZNF579, SRSF1, UNK, GEMIN8, HNRNPUL2, DENR, PRR3, RSRC1, EEFSEC, NOL8, RPL7, FBLL1, RPL17, EIF4B, TDRKH, RPS4X, POLR1G, NOL3, MRPS7, EEF1D, APEX1, RPL15, BCDIN3D, RBM8A, MRPS30, SNRNP27, MRPL9, RPL39L, CNOT3, MATR3, PSIP1, SNRPA1, GAR1, CD2BP2, RNF113A, SUPT4H1, SRSF9, RP9, TRPT1, DDX42, XPO5, LENG9, RPS15, SUPV3L1, NONO, GNL1, MRPL22, BAZ2A, DRG2, EIF2B5, DNAAF2, BZW2, DARS1, MRPL51, MSI1, RAMAC, RPS12, UBAP2, RPUSD2, RPP38, TRMU, MRPS5, THOC6, YARS1, BYSL, MRPL33, EIF4H, ZGPAT, SYMPK, EIF2B1, CCDC59, LUC7L3, MRPL49, CWF19L1, MRPS17, DDX39A, MRPS21, PSMA6, RPL31, CAPRIN1, LAS1L, SETD1B, RANBP17, GPATCH8, BARD1, AEN, GLE1, GTPBP3, LSM14A, TSLIG3C, NSA2, GNL3L, MRPS15, NOB1, UTP15, ADAT2, DDX52, SNW1, DHX30, POP1, SND1, SUPT5H, SUGP2, SFSWAP, PURB, SF3A3, HNRNPR, EEF1A2, EXOG, PA2G4, STRAP, PPP1R8, TRIT1, MRPL14, SNRPB2, U2AF2, PRKDC, MRPS28, POLR2D, SART1, HNRNPU, POLR2J3, NCBP2, NOP10, RNASEK, DHX16, SLC4A1AP, MARS2, DUS1L, SF3A1, EXOSC7, DHX9, ZFC3H1, RPL35, DQX1, CTU1, PRORP, CSTF2, SUZ12, ANG, NUTF2, EIF2S2, BRIX1, THOC1, FASTK, MRM1, EIF3K, RPS27, TRMT1L, RBMX, RNH1, NUCLEOLIN, BUD13, GRWD1, EIF2B2, SAMD4B, NOL11, IARS2, ATXN1L, TARS2, ABT1, PEG10, GEMIN6, PRPF40A, RIDA, CASC3, LSM7, POLR2K, SNRNP48, TRIM56, EIF4G2, PABPC1, SF3A2, RUVBL2, METTL2B, ZCCHC9, PRDX1, RPS20, RPS3, NUP42, ISG20L2, CSTF1, ERI3, ESF1, RPL7L1, SNRPG, EXOSC1, BCLAF3, CLK3, SCAF1, SF3B3, XPO6, RALY, PRP4K, TCOF1, CWC27, CCAR1, SNRNP200, LSM12, GPKOW, HTATSF1, GEMIN5, DKC1, DHX37, MRPL48, CDC5L, LARP4B, LARP1, LSM11, MRM2, CALR, RPSA, DHX29, RBM42, DCAF13, POLR2F, PABPN1, TFIP11, INTS3, RBFOX2, PSPC1, NARS2, POP4, IPO5, URB2, EXOSC10, RNASEL, POLR1E, AZGP1, DARS2, FAM120C, PRPF40B, RPL26L1, RPS6, UTP14A, GTF2F1, RUVBL1, ERI1, SNRPA, EIF3G, GFM2, WDR5, FARSB, MRPL10, KHDRBS3, DHX40, CLK2, ZCCHC17, PUS7L, KHSRP, CNOT4, PSMA1, LONP1, RRS1, INTS9, ATXN2L, PHF5A, SMG9, RNASEH2A, PRPF6, EPRS1, ACIN1, RPS21, YTHDF3, MAEL, RBM4, TXNL4A, RNASEH2B, RPL23, SNRPC, RBM15B, RRP1B, ASH1L, RBM22, MKRN1, EEF1E1, MOV10, SRP14, SF3B6, VARS2, TSLIG3B, UBTF, CHERP, PARP12, IARS1, PDCD11, RARS1, TSEN2, METTL3, RPL4, MPHOSPH6, NARS1, THOC3, RPS5, RBM10, NOL12, INTS11, CPSF2, RPS19BP1, NPM3, RPUSD3, RPL13A, ADAT1, SRRM3, RPL27A, WARS2, AARSD1, MRPS34, LRPPRC, LARS1, MSI2, RBM4B, FXR1, YTHDF1, RPS16, NPM2, SRPK2, ILF3, RPL37, DAZAP1, NOM1, MBNL2, EEF2, RRP1, ZCCHC7, NOC4L, MRPL3, PHAX, ZNF622, EZH2, RRP9, AFF3, METTL1, EIF1AD, UPF3B, CTU2, RBMX2, MAGOHB, SSB, SETD1A, RPL10, EIF4A2, DUS4L, NANOS1, PARN, DHX35, SWT1, PRPF39, RAE1, SLBP, WDR46, MRPL28, MRPS10, CNOT8, PYM1, DDX10, FAM120A, PTBP1, FMR1, KPNB1, MRPS18B, PNPT1, RPF2, AKAP8L, FIP1L1, PAIP1, DEK, UBA52, IPO7, DDX27, ZC3HAV1, MRPL27, DHX8, EIF4E3, POLRMT, TRMT1, IPO4, TAF9, SUGP1, DNMT3B, UPF2, ADAT3, POLR2J, SNRPB, UNKL, RPL36, IGF2BP3, INTS8, AIMP2, RPL30, POLR2I, DIS3L2, PCBP4, RNASEH1, TARBP2, LCMT2, EIF4A3, MRPL18, MRPS35, MRPS9, UTP6, FASTKD3, INTS4, MIF4GD, TSN, PTRHD1, WDR12, PRIM1, DDX59, DDX54, RPS8, CPSF3, MRPS27, DDX23, HNRNPA1, DBR1, TNPO3, DROSHA, MRPL36, MRPL45, DALRD3, THOC5, GPATCH1, RBM41, TGS1, PRPF4, LSM10, EIF2A, CPSF6, MRPL43, MRPL13, RPL19, PIH1D1, GTPBP4, IMP4, PPIH, ZNF473, ANGEL2, MRPL38, QTRT1, DNAJC21, RPS23, ZFR, SNRPF, REPIN1, EEF1A1, EIF2AK1, FUBP1, NOL10, STRBP, ZRANB2, SUB1, CHTOP, RAVER2, RNMT, RIOK2, SMG8, MRPL11, TSR2, MBNL3, GAPDH, NSUN4, RPS18, XAB2, ABCF1, TRMT61B, MRPL12, HARS2, DND1, MRPS12, AIMP1, AARS1, GEMIN7, MRPL24, EIF3B, MRPL42, NXF3, WRAP53, RRP36, THOC7, ENOX2, RTF1, SNU13, RBM45, CPSF4, TRMT6, DDX39B, TYW2, RPS19, AGFG1, RPS7, MTIF2, RPS26, MYEF2, SMN1, DCP2, LSM14B, ZMAT2, MRPS16, SARS2, MRPL55, SMG7, YARS2, FARSA, PAIP2, PUS7, RNASE1, DDX49, CPSF1, SMAD5, PQBP1, MAZ, MKRN2, RPLP2, SSU72, SMN2, LSM3, SNRNP40, ZCRB1, RBM17, RNASE4, HNRNPA3, MRPL2, SNRPD2, CNOT9, PUSL1, PDCD7, CDK5RAP1, HABP4, MRTO4, DDX31, RPS14, PABPC1L, RPUSD1, ZMAT5, UPF1, PTCD1, SRFBP1, MTPAP, FASTKD4, EDC3, SHQ1, EXOSC5, ANGEL1, CANX, SF3B5, TRMT5, RPL29, PTRH1, NPM1, NXT2, THUMPD3, DDX46, TIAL1, MRPL30, LSM2, RBM14, RPL37A, POLR2H, PPWD1, KHDRBS1, TYW1, CELF6, MRPS33, RPP21, MRPL4, ERAL1, DHX57, PSTK, LARP1B, RPL18, DHX34, NOP2, MRPL17, PPAN, RRP7A, INTS2, RPS27A, CPSF4L, PES1, RPL14, PTGES3, XRCC6, ZC3H3, SNRPE, RPP40, YBX1, UTP23, EIF6, XPO1, STN1, SRP68, TUT4, C11orf68, MRPL58, PUM2, QRSL1, RNASE2, RCL1, IPO11, URB1, MTHFSD, ESS2, BOP1, FBL, EFTUD2, YRDC, NOL6, AARS2, DDX51, MRPL53, TAF15, LSM5, MRPS11, RIOK1, CNOT10, EIF3D, NSUN5, FASTKD1, NHP2, MRPL23, RPL7A, RBM12B, RPLP1, NOCT, MEX3D, SF3B2, GNL3, SNRNP25, SRP72, EIF4ENIF1, DDX1, NSUN3, EEF1B2, TERT, GTPBP2, UHMK1, SNRPN, UPF3A, TNPO2, TFB2M, FTSJ3, TRNAU1AP, POLR2B, CNOT6, ARL6IP4, EIF5B, AQR, RPL13, EIF2S3, FASTKD5, KHNYN, RBM34, REXO4, TDRD7, TRMT61A, HNRNPUL1, MRPS23, RBM28, RAVER1, DDX55, CAPRIN2, RAN, ATXN2, MEX3A, POLR2G, CPEB3, HNRNPC, HNRNPA2B1, IGHMBP2, ZFP36, IGF2BP1, REXO2, PIH1D2, GPATCH4, SMAD3, TDRD3, RPL6, EIF2B4, SF3B4, KIN, PRPF19, MTRFR, METTL25B, RPL28, EIF3I, NOVA2, SNRNP35, UTP20, CLP1, SYF2, MVP, SARNP, ZC3H10, RPL39, SLIRP, RO60, SMAD2, DDX56, BRCA1, XRN2, APTX, RPS2, PUS1, RPL18A, MRPS18A, RBPMS2, PRPF38A, MRPL47, HNRNPAB, ZCCHC3, R3HDM1, RPS13, CNP, DAP3, NAT10, SLU7, RPL36A, EIF5A2, NGDN, USP39, SRP19, EED, INTS7, ZNF768, FTSJ1, EEF1G, SART3, FUS, TRMT2A, IGF2BP2, MRPL21, TRMT2B, SRP9, FCF1, RBM3, MAGOH, SRA1, NOP56, EIF3E, SNRPD3, ILF2, LSM4, CNOT1, RRP12, RPS24, EXOSC2, THOC2, SMG5, CSTF3, AKAP1, DNMT1, EXOSC3, TNPO1, RNASEH2C, EIF3L, MCTS1, LSM1, EIF4G3, RPL32, HNRNPL, POLR2L, PNO1, RPL38, SKIC2, ELAVL1, WDR83, NAA38, HNRNPA0, ZC3HC1, GATC, HEXIM2, RBM19, SURF6, WDR4, TSEN34, TSNAX, ZC3H8, RPS11, MRPS14, PUF60, RPS3A, NOC2L, RBM24, RPL22L1, MRPL50, RPS4Y1, UTP18, U2SURP, SAMHD1, ADAR, DYNLL1, XPOT, NXT1, POLDIP3, TIA1, EXOSC8, RPL27, CCDC86, STAU2, SYNCRIP, SNRPD1, RPL5, PAIP2B, MRPL52, SMAD6, UBA1, GNL2, ISY1, EIF3M, VARS1, RPL35A, MEPCE, TBL3, FDXACB1, POP5, ZNF385A, RPL23A, RPL12, INTS5, ERI2, MEX3B, G3BP1, DDX41, RPLP0, RPS10, TTF2, TSEN54, EIF3H, INTS1, IPO13, UBAP2L, RPL24, EXOSC4, PARS2, DYNC1H1, SPATS2, RBMS3, RPS28, MRPL15, PAPOLG, IPO9, RPL41, QTRT2, NYNRIN, KARS1, PTRH2, PARP1, EIF2D, CAVIN1, TARDBP, MEX3C, SRRT, EXOSC9, PABPC4, DRG1, PTBP2, FARS2, METTL5, RPL10A, DHX38, CRNKL1, SKIC8, RNPS1, TOP3B, EMG1, TRMT112, TARBP1, RRP15, URM1, NOP16, PRPF3, POLR2J2, TYW3, MTREX, THUMPD2, DZIP3, EXO1, HEATR1, SNUPN, ZNF346, TSEN15, TENT5A, RPP30, UTP11, DDX20, HARS1, NOL7, EEF2K, METTL2A, PRPF31, MRPS24, RPL8, TCERG1, MTG1

Column: Table_3.xlsx-Tab_S3-gene
Caption: 208 up-regulated and 122 down-regulated differentially expressed RBPs were identified from the TCGA ( **Supplementary Table 3**)  Click here for additional data file
Genes (329): UTP14C, OAS1, SMAD6, SNRNP70, RNPC3, TDRD12, PUS1, POLR1E, WDR46, NPM2, RNASE4, MAZ, TST, TOP3B, RPL26, INTS10, CPSF4, TARBP1, GTPBP2, NOP14, FUS, A1CF, AZGP1, INTS3, DNMT1, EIF5A2, IFIT3, BZW2, VARS1, IARS1, UPF3B, PAIP2B, WDR83, ESRP2, SNRPE, RPSA, APOBEC2, SNRPD1, ZCCHC2, GPATCH1, ATXN2L, BRCA1, AFF4, IGF2BP2, DHX37, EIF3CL, AGO3, ILF2, NAF1, PABPC3, IGHMBP2, ZC3H13, OASL, ZCCHC24, CASC3, MSI1, ZC3H12A, LARP4, PUS10, ENOX1, MRPL32, TTF2, RRS1, IFIT1, ZFP36L2, UTP14A, EEF1A2, NPM1, MRM1, AGO2, DDX21, G3BP2, DQX1, RDM1, RUVBL1, TLR3, SNRPA1, METTL3, TPR, MSI2, IGF2BP3, L1TD1, MRPL13, ACO1, DDX3X, TLR8, NHP2, INTS7, PTCD1, TDRD15, PTRH1, RALY, LARP1B, UNKL, ZNF579, POLR1G, CNOT7, CNOT6L, RPL39L, DDX53, RPL22L1, BZW1, IFIT5, SMAD7, TRMT11, SMAD1, PUS3, DHX57, CPEB4, SAMD4A, RPL8, SETX, DICER1, TEX13A, QKI, SNIP1, BAZ2B, PRIM1, NOL12, NANOS3, PABPC1L, NR0B1, ZNF473, CNOT6, DDX49, EIF2AK4, INTS6, SEPSECS, CDK9, BARD1, CPSF1, RBM7, RNASE9, DXO, SECISBP2L, RIGI, FBL, BOP1, PRPF3, EXO1, CSDC2, DDX60L, POLR2J3, TDRD1, PRR3, EIF5A, UBAP2L, TSEN54, SAMD4B, DARS2, DDX39A, OAS2, CDC40, AKAP8L, CPEB3, NOP56, HEATR1, IPO9, TDRKH, DHX58, IGF2BP1, UBAP2, RBM3, CPEB2, MRPL54, SMG5, SF3B4, RNASE3, SMG9, NMD3, TRMT6, ALYREF, ILF3, RBMS1, EIF2D, PUF60, DNMT3B, EXOSC6, DCAF13, MRPS2, DDX41, NSUN5, EPRS1, LSM4, SRSF5, ZC3H3, EIF4E3, RNF17, MRPL24, ANG, IFIH1, PABPN1L, PATL1, UNK, ZFP36L1, TRMT61A, NANOS1, TRIM25, PABPC4L, SF3A2, RBM44, MRPL37, SPATS2, NXF3, PPIL4, AFF2, EXOSC4, EXOG, MRPS12, RBM47, ENDOG, MKRN3, RPP21, MRPS23, SNRPC, TRMT1, SRSF8, PARP1, ZFP36, PABPC1, EDC3, SFSWAP, GPATCH4, METTL14, AARSD1, NPM3, MRPS21, PUSL1, DDX19B, PABPC1L2B, TRIM71, MRPL53, PRKDC, NELFE, SETD7, LSM2, LSM11, KHDC1, PUS7, R3HCC1, GTPBP3, ADAD2, GSPT2, RPP14, ELAVL2, RBM20, CMSS1, INTS8, IMP3, FASTK, EIF5, ADAT2, LARS1, NUP42, TSEN15, MBNL2, PRPF39, RPL36A, EZH2, RRP9, RRP12, SNRPA, DDX60, CTU1, CSTF2, POP1, MRPL46, DROSHA, SRSF12, DDX39B, ZC3H12C, RBMXL1, LRRFIP1, TRMU, CNBP, TCERG1, RCL1, UTP3, SRRM3, RRP15, R3HDM1, TERT, MRPL34, TCOF1, DHX34, LIN28B, EEF1E1, CMTR2, MRPL39, LARP1, NOL3, AFF1, RNASEH2A, RPUSD1, REPIN1, RANBP6, RBMS3, CELF3, RPS21, IFIT2, CLASRP, DAP3, ELAVL3, SNRPD2, DAZ3, RBM24, MEX3B, NSUN6, SNRPB, POLR2K, RPL10L, PPARGC1A, MAEL, TRUB2, SUB1, CLK2, TIPARP, MTG1, ZCCHC14, XRN1, RPP40, SUGP2, PCBP4, MEX3A, RBM12B, XPO5, THOC5, WDR4, AARS2

Column: Table_5.xlsx-tcga_geocommondiffRBPexp-ID
Caption: differentially expressed (175 up-regulated and 12 down-regulated) RBPs were selected for further analysis ( **Supplementary Table 5**)  Click here for additional data file
Genes (186): RPL36A, IARS1, RUVBL1, DQX1, RPL22L1, ZNF579, PRPF3, DARS2, SUGP2, NPM2, ZNF473, SNRPE, BRCA1, PUS7, IGF2BP1, EXOG, PRIM1, SMAD6, EZH2, TRMU, DDX49, EDC3, EIF4E3, TERT, TARBP1, RPP21, THOC5, MRPL24, SPATS2, ANG, TTF2, SNRPB, MRPL13, CPSF1, SMG9, NSUN5, EXOSC4, INTS7, PAIP2B, POLR1E, SUB1, FBL, CSTF2, LSM11, SNRPA, NHP2, CASC3, AZGP1, SMG5, DHX34, MBNL2, RNASEH2A, TDRKH, BARD1, CTU1, MRPS12, PUSL1, ADAT2, NOL3, NOP56, WDR46, HEATR1, GPATCH1, IGHMBP2, UPF3B, GTPBP2, UNK, MTG1, IGF2BP2, RBM24, PCBP4, RRP12, CPEB3, ILF3, MRPS21, SNRPD1, DAP3, BOP1, TRMT61A, LARP1, SF3B4, RRP15, RPP40, WDR4, INTS8, RPL8, MRPS23, UBAP2L, NPM1, RRP9, TCERG1, SNRPD2, MSI2, AKAP8L, UBAP2, CPSF4, UTP14A, PUS1, MEX3A, PABPC1L, REPIN1, PARP1, LSM4, DHX57, POLR2K, TRMT1, MAEL, ATXN2L, SNRPA1, SNRPC, PABPC1, PRPF39, SF3A2, TOP3B, BZW2, DHX37, SFSWAP, RBM12B, ILF2, FASTK, RPL39L, IGF2BP3, TRMT6, RPSA, MRPL53, MAZ, GTPBP3, EEF1E1, EEF1A2, PUF60, MEX3B, POLR1G, CNOT6, EXO1, VARS1, INTS3, PTCD1, CLK2, SAMD4B, DDX39A, R3HDM1, FUS, GPATCH4, RBM3, NANOS1, PRR3, RNASE4, TSEN54, RPUSD1, DDX39B, LSM2, DROSHA, MSI1, AARS2, NUP42, DCAF13, POP1, SRRM3, MRM1, METTL3, UNKL, EIF5A2, DNMT3B, ZFP36, PRKDC, POLR2J3, RRS1, TCOF1, NOL12, RALY, AARSD1, IPO9, DDX41, RCL1, NPM3, LARS1, RPS21, ZC3H3, EPRS1, LARP1B, WDR83, TSEN15, PTRH1, EIF2D, DNMT1, XPO5
